Paper: PMC9886283 (part 6 of 238)
Gene lists read by software from the paper's tables and supplementary files (Rummagene). Names were converted to human gene symbols, whatever the organism studied; row order is not kept.

Column: Table1.XLSX-target_module_up_symbol-Unnamed_154
Caption: Click here for additional data file
Genes (2498): A4GALT AAK1 AAMDC AARSD1 AATF ABCB7 ABCC3 ABCC4 ABCC5 ABCC9 ABCE1 ABCF1 ABCF3 ABHD4 ABHD6 ABI1 ABL1 ABTB2 ACAA1 ACAD8 ACAT1 ACBD3 ACBD4 ACE ACKR3 ACLY ACOX2 ACP1 ACSF2 ACSL1 ACSL6 ACTL6A ACTL6B ACTR1A ACTR2 ACTR6 ACTR8 ACYP2 ADAM10 ADAM30 ADAM8 ADAM9 ADAMTS2 ADAMTS6 ADAP2 ADCY2 ADCY8 ADCY9 ADD1 ADD2 ADH1A ADM2 ADO ADPRH ADTRP AEN AFDN AFF4 AGBL2 AGFG1 AGGF1 AGL AGTR1 AHDC1 AHNAK AHNAK2 AJAP1 AK2 AK4 AKAP1 AKAP17A AKAP5 AKAP6 AKAP7 AKAP9 AKIRIN1 AKR1C1 AKT1 ALDH1L1 ALDH3B1 ALDH3B2 ALDH9A1 ALDOB ALKBH4 ALOX5 ALOXE3 ALS2CL AMBRA1 AMD1 AMPD3 AMT ANAPC10 ANAPC13 ANAPC5 ANGPT2 ANGPTL2 ANGPTL4 ANKEF1 ANKLE2 ANKMY1 ANKMY2 ANKRD12 ANKRD27 ANKRD49 ANKRD6 ANO10 ANO2 ANP32B ANXA7 AOC2 AP2M1 AP3D1 AP3M2 AP4E1 AP4S1 AP5Z1 APAF1 APBA2 APBB2 APC APH1A APH1B APLNR APLP1 APOBR APOE APOL6 ARFGAP1 ARFIP1 ARGLU1 ARHGAP1 ARHGAP19 ARHGAP22 ARHGAP32 ARHGDIA ARHGEF16 ARHGEF3 ARHGEF40 ARHGEF6 ARID5A ARID5B ARK2N ARL1 ARL15 ARL2 ARL2BP ARL3 ARL4C ARL5A ARL6IP1 ARL6IP4 ARL6IP5 ARL8B ARMCX1 ARMH3 ARPC1A ARPC1B ARPC5L ARSB ARSD ARSF ASAP1 ASB1 ASCL1 ASF1B ASIC1 ASXL1 ATF1 ATF6B ATG12 ATG2B ATG3 ATOSB ATP10A ATP11B ATP1B2 ATP1B3 ATP2B2 ATP2C2 ATP5F1B ATP5F1C ATP5MC1 ATP5MC2 ATP5MF ATP5MG ATP5PF ATP6V0D1 ATP6V0E1 ATP6V0E2 ATP6V1D ATP6V1E1 ATP8A1 ATP9A ATR ATRNL1 ATRX AURKA AURKAIP1 AURKB AVEN AVPR1A AXL B3GALT4 B3GAT1 B3GNT3 B4GALNT1 B4GALT1 B4GALT7 B4GAT1 BABAM2 BAG2 BAG3 BAG5 BANF1 BATF3 BAZ1A BAZ1B BAZ2A BBC3 BBIP1 BBLN BCAM BCAN BCAP29 BCAP31 BCAS3 BCL11A BCL2 BCL2L1 BCL2L14 BCL7A BCL7B BCLAF1 BCORL1 BDH2 BEAN1 BEND5 BET1 BEX3 BEX4 BGN BHLHE40 BICRA BIN1 BIRC2 BLMH BLTP1 BLTP2 BLVRA BLVRB BMERB1 BMP7 BMPR2 BNC1 BORA BRAF BRAP BRF2 BRINP1 BRPF1 BRSK2 BRWD1 BSDC1 BTBD8 BTG1 BTG2 BTN2A1 BTRC BUB3 BUD23 BZW2 C10orf88 C11orf24 C14orf132 C1QA C1QL1 C1QTNF1 C1S C1orf174 C1orf35 C1orf54 C21orf91 C2CD2 C2CD5 C4BPA C5 C6orf47 CA6 CA8 CA9 CAB39L CABIN1 CABYR CACNA1C CACNA1H CACNA1I CACNB1 CACNG2 CACNG3 CADM1 CADM3 CALB1 CALCOCO1 CALCRL CAMK1G CAMK4 CAMKK2 CAMKMT CAP1 CAPN11 CAPZA1 CAPZA2 CARD9 CASK CASP1 CASP10 CASP2 CASP6 CASS4 CBR1 CBR3 CCDC102B CCDC121 CCDC177 CCDC186 CCDC28A CCDC59 CCDC85B CCDC91 CCDC92 CCL11 CCL19 CCL2 CCN5 CCNA2 CCND1 CCNF CCNG1 CCPG1 CCR1 CCR4 CCT2 CCT3 CCT6A CCT7 CD151 CD164 CD180 CD226 CD28 CD302 CD4 CD46 CD47 CD52 CD84 CDADC1 CDC14A CDC25A CDC42BPA CDCA3 CDCA4 CDH13 CDH20 CDH22 CDH3 CDH4 CDH8 CDIP1 CDIPT CDK1 CDK14 CDK2 CDK2AP2 CDK9 CDKAL1 CDKL3 CDKN2B CDKN3 CDT1 CDV3 CEBPZ CENPE CENPF CENPN CENPQ CEP112 CEP162 CEP164 CEP290 CEP295 CEP68 CEP76 CEPT1 CERK CES1 CFAP410 CFAP44 CFAP46 CFAP69 CFD CHD5 CHD8 CHD9 CHEK1 CHEK2 CHGB CHM CHMP7 CILP CITED2 CKAP2 CKAP5 CKLF CKS1B CKS2 CLBA1 CLCA4 CLCC1 CLCN6 CLEC10A CLEC7A CLGN CLIP3 CLPTM1 CLTB CLUH CMA1 CMPK1 CMTM6 CNDP2 CNGA1 CNIH3 CNOT4 CNTNAP1 COA1 COASY COBLL1 COG5 COL13A1 COL17A1 COL4A6 COL5A1 COLGALT1 COMMD4 COMMD8 COMMD9 COMT COPA COPS4 COPS5 COPZ1 COQ10B CORO1B CORO1C COX15 COX17 COX5A COX6B1 COX7B COX7C CPEB1 CPNE6 CPNE7 CPSF4 CPSF6 CREB3L1 CRELD2 CRHR1 CRIP1 CRIP2 CRISP2 CRK CRTC1 CRTC3 CRYAB CRYBG2 CRYBG3 CSDC2 CSE1L CSF1 CSF3 CSRNP2 CST3 CTBP2 CTDSP1 CTH CTNND1 CTPS1 CTSD CTSF CTSH CTSS CTSZ CUL2 CUL3 CUL5 CWH43 CXCL3 CXCL9 CXCR3 CXCR4 CYB561 CYB561D2 CYB5A CYB5R2 CYB5R4 CYBC1 CYP2D6 CYP46A1 CYP4F11 CYP4F3 CYP7A1 CYRIA CYTH1 CYTH2 DAG1 DARS1 DBF4 DBF4B DBT DCAF1 DCAF4 DCLK2 DCLRE1A DCTD DCTN6 DCX DCXR DDIT3 DDO DDR2 DDT DDX11 DDX39A DDX3X DDX46 DDX5 DDX52 DDX54 DDX56 DDX60 DEAF1 DELE1 DENND2B DENND2D DENND4A DENND4B DENND6B DES DFFA DFFB DGKG DGKI DHCR7 DHDDS DHODH DHRS1 DHX29 DHX38 DHX58 DHX8 DIPK2B DIRAS3 DIXDC1 DKC1 DKK3 DLGAP5 DMAC2L DMTF1 DMTN DNAAF1 DNAAF11 DNAAF2 DNAI4 DNAJA1 DNAJB1 DNAJB2 DNAJB9 DNAJC11 DNAJC13 DNAJC16 DNAJC22 DNAJC28 DNASE1 DNASE2 DNM3 DNMT3B DOCK4 DOCK5 DOK3 DOK5 DONSON DOP1A DOP1B DPP3 DPP6 DPYSL2 DRC3 DRICH1 DSTN DTL DTNA DTYMK DUS1L DUS4L DUSP1 DUSP14 DUSP26 DVL3 DYNC1H1 DYNC1LI1 DYNC2I1 DYNLL1 DYRK3 DYRK4 DYSF E2F4 EAPP ECI2 EDRF1 EEF1A1 EEF1B2 EEIG1 EFCAB11 EFCC1 EFHD2 EFNA1 EFR3B EFS EGFR EGLN1 EGR1 EHD3 EIF1B EIF2B4 EIF2B5 EIF2D EIF2S2 EIF2S3 EIF3A EIF3D EIF3H EIF3I EIF3K EIF4A1 EIF4B EIF4G1 EIF5A EIPR1 ELAPOR1 ELAVL4 ELF3 ELF4 ELK1 ELK3 ELOVL2 ELOVL4 ELSPBP1 EMC2 EMC6 EMC8 EMCN EMP1 EMSY ENDOG ENPP1 ENPP4 ENTREP1 EOGT EPAS1 EPB41L2 EPHA1 EPHA2 EPHA3 EPHB1 EPHB2 EPRS1 EPS15L1 EPS8L1 ERAP2 ERBB4 ERCC6L ERG28 ERH ERI2 ERI3 ERLIN1 ERMP1 ERN1 ERO1A ERO1B ERP29 ERP44 ESM1 ESPL1 ESRP1 ETNK1 ETV3 EVI2A EVL EXO1 EXOC3 EXOSC4 EXOSC5 EXOSC7 EXOSC9 EXT1 EZH2 FABP4 FAH FAIM FAM107A FAM163A FAM168B FAM174C FAM193B FAM216A FAM53C FAM8A1 FANCA FANCE FANCG FANCI FANCL FAS FASTKD1 FASTKD5 FAU FAXDC2 FBL FBXL15 FBXL4 FBXL6 FBXO11 FBXO2 FBXO22 FBXO46 FBXW2 FBXW7 FCHSD2 FDPS FDX1 FEM1C FERMT1 FEZ1 FEZF2 FFAR3 FGD1 FGD2 FGD6 FGF5 FGFBP1 FHL1 FHOD1 FHOD3 FILIP1L FIS1 FKBP15 FKBP3 FKRP FLI1 FLOT1 FLOT2 FLT1 FLT4 FMO1 FMO4 FNBP4 FOLR2 FOSL2 FOXE1 FOXF2 FOXK2 FOXN3 FOXP3 FPR1 FPR3 FRMD4A FRMPD1 FRMPD4 FRS2 FRY FSD1 FSTL3 FUCA1 FUS FUT1 FUZ FXYD6 FZD1 FZD5 FZR1 G3BP1 GAA GAB2 GABARAPL1 GABBR1 GABBR2 GABPB1 GABRA3 GABRA5 GABRD GABRG3 GADD45B GAGE1 GALNS GALNT3 GALNT7 GAN GAR1 GART GAS2 GASK1B GATA6 GCK GCKR GCN1 GDAP1 GDAP2 GDF10 GDPD5 GEMIN4 GET1 GFOD1 GFUS GGCT GGNBP2 GINS2 GJA4 GJC1 GLG1 GLOD4 GLRX GLRX2 GLS GLT8D2 GLUD1 GLYAT GLYR1 GMDS GMNN GMPPA GMPS GNA13 GNB5 GNG10 GNL3 GNL3L GNPAT GNPDA1 GOLGA1 GOLGA4 GOLGA5 GOLM1 GOLT1B GPATCH2L GPBP1L1 GPC1 GPD1L GPER1 GPLD1 GPM6B GPN2 GPN3 GPNMB GPR143 GPR157 GPR162 GPR183 GPR3 GPR37 GPR37L1 GPR39 GPR4 GPR63 GPR87 GPRASP3 GPT GPX1 GPX4 GRAMD1C GRB10 GRB14 GRB2 GRB7 GREM1 GRIA1 GRIA4 GRIK4 GRIN1 GRK2 GRK4 GRM3 GRM5 GRPEL1 GRTP1 GSDME GSTM4 GTF2B GTF2E1 GTF2H5 GTF3A GTPBP1 GTPBP2 GTPBP8 GYG1 H1-3 H2AZ1 H2BC11 H2BC21 HABP4 HACD2 HACL2 HARS1 HAUS5 HBEGF HBP1 HDAC1 HDAC2 HDAC5 HDAC7 HDAC9 HEBP1 HEBP2 HEMK2 HEPH HERC6 HES1 HES2 HEXA HHEX HIF1AN HINT1 HK1 HK3 HLA-DOA HLA-DQA1 HLA-DQB2 HLX HMG20B HMGA2 HMGB2 HMGN2 HMGN3 HMOX1 HNRNPA2B1 HNRNPC HNRNPF HNRNPR HNRNPUL1 HOMER2 HOXA10 HOXA2 HOXA3 HOXA5 HOXA6 HOXB5 HOXC11 HOXC5 HOXD10 HP HPCA HPF1 HPRT1 HPSE2 HRAS HRC HROB HS6ST1 HSBP1 HSD17B4 HSD17B8 HSPA14 HSPA6 HSPB3 HSPD1 HTN3 HTR1E HTRA2 HUWE1 HYAL1 HYAL2 IARS1 ICMT ICOSLG ID2 ID4 IDUA IER5 IFFO1 IFI6 IFIT3 IFITM1 IFRD1 IFT20 IFT46 IGF2R IGFBP4 IGHMBP2 IKBKB IKZF1 IL10RA IL11 IL13RA1 IL17RC IL18R1 IL21R IL22RA1 IL2RA IL32 IL36G IL36RN IL7R ILF3 IMP3 IMPA1 IMPA2 INA ING3 ING4 INPP5K INSM1 INTS11 INTS6 INTS8 INVS IPO8 IPO9 IQGAP2 IQSEC1 IQSEC2 IRAK1 IRF2 IRF2BP1 IRF3 IRF6 IRF8 IRF9 IRS1 ISG15 ISOC2 ITGA1 ITGA5 ITGAX ITGB1BP1 ITGB4 ITM2A ITPR2 ITPR3 ITPRID2 JADE2 JAG2 JCHAIN JMJD4 JMJD6 JTB KALRN KANSL2 KARS1 KAT2A KAT2B KAT5 KAT8 KBTBD11 KCNA1 KCND2 KCNH6 KCNIP1 KCNIP2 KCNJ10 KCNJ3 KCNJ4 KCNJ8 KCNJ9 KCNK10 KCNMB2 KCTD12 KCTD13 KCTD5 KCTD7 KDELR3 KDM1A KDM2A KDM5A KDM7A KDM8 KEAP1 KHDC4 KHDRBS2 KHNYN KIAA0232 KIAA0753 KIF14 KIF1B KIF20A KIF22 KIF5B KIT KL KLC2 KLF4 KLF9 KLHDC2 KLHL12 KLHL21 KLHL9 KLK1 KLRB1 KNOP1 KPNA4 KPNA6 KRABD4 KREMEN2 KRT10 KRT19 KRT37 KRT5 LAIR1 LAMB3 LAMB4 LAMC1 LANCL1 LAPTM4A LAPTM4B LARGE1 LARP4 LARP7 LARS1 LBH LBR LDHA LEP LEPR LEPROT LGALS9 LHCGR LIF LIG3 LILRB5 LIMS2 LIN37 LIN7A LIN7C LMBR1L LMO2 LMTK2 LNPEP LONP1 LONRF3 LOX LPCAT4 LPGAT1 LPL LRBA LRIF1 LRP10 LRP4 LRPAP1 LRPPRC LRRC2 LRRC23 LRRC59 LRRC8B LRRK1 LRRN3 LSAMP LSM3 LSM6 LSM7 LSM8 LSP1 LTBP3 LTF LTN1 LY6G6C LYPD3 LYPLA1 LYRM2 LYZ MAD1L1 MAD2L1BP MAF MAG MAGOH MAK16 MALT1 MAMLD1 MAN1A2 MAN2A2 MAP2 MAP2K3 MAP3K13 MAP3K8 MAP3K9 MAP4K1 MAP4K4 MAP7D1 MAP9 MAPK10 MAPK11 MAPK1IP1L MAPK8IP1 MAPK8IP3 MAPKAP1 MAPKAPK2 MAPKBP1 MARCKSL1 MARF1 MAST2 MAST3 MATCAP2 MATK MAU2 MBD2 MBIP MBNL1 MBNL2 MCAT MCF2 MCM10 MCM2 MCOLN3 MCPH1 MCTS1 MDH1 MDH2 MDK ME1 ME2 MEAF6 MED18 MED21 MED23 MED6 MEGF8 MELK MEN1 MEPCE METAP1 METAP2 METRN METTL16 METTL4 MFGE8 MFN1 MGAT2 MGAT4C MGST3 MIA3 MICA MICAL1 MID2 MILR1 MINDY1 MINPP1 MKNK1 MKNK2 MKRN2 MLC1 MLLT3 MLPH MLX MLXIP MLYCD MMP1 MMP12 MMP17 MMP24 MMP27 MMP28 MMP9 MMRN2 MMS19 MNAT1 MNT MOB3B MOBP MOCS1 MOCS2 MOGS MOK MON1B MORC3 MORF4L1 MOSPD1 MPDU1 MPHOSPH6 MPZL1 MR1 MRFAP1L1 MRGBP MRNIP MROH7 MRPL11 MRPL12 MRPL17 MRPL3 MRPL40 MRPL42 MRPL46 MRPL58 MRPS2 MRPS22 MRPS33 MRPS34 MRPS7 MS4A2 MS4A4A MSH3 MSH6 MSMO1 MSRB2 MTF2 MTFR1 MTHFD1 MTHFD2L MTMR11 MTMR14 MTMR2 MTMR6 MTNAP1 MTSS2 MXRA5 MYB MYBL1 MYBL2 MYBPH MYCBP MYCBP2 MYCN MYH7B MYO16 MYO1D MYO5A MYOC MZB1 MZF1 N4BP3 NAA40 NAA50 NAAA NAB2 NACAD NAE1 NAGK NAGLU NAGPA NAIP NALF2 NANS NAPG NARF NARS1 NBL1 NBN NCAPG2 NCAPH NCOA3 NCOA4 NDC80 NDEL1 NDNF NDRG4 NDUFA3 NDUFB5 NDUFC1 NDUFS2 NEBL NECAB2 NEIL1 NEK11 NEK3 NEK9 NETO2 NEU3 NEURL1 NF2 NFATC1 NFATC3 NFE2L1 NFE2L3 NFIL3 NFKB2 NFKBIA NFKBIE NFKBIL1 NFS1 NFU1 NFYC NGF NHLH1 NHLH2 NHP2 NIF3L1 NIPAL2 NIPSNAP1 NIPSNAP3B NIT2 NKAIN1 NLGN1 NMB NME4 NME6 NMT2 NNAT NNT NOAZFP NOCT NOD1 NOL6 NOLC1 NONO NOP14 NOP16 NOP56 NOTCH2 NOVA2 NPC2 NPM1 NPM3 NPR3 NPRL2 NPRL3 NPY NR0B2 NR1D2 NR2F2 NR3C1 NR6A1 NRDC NRDE2 NRG2 NRIP2 NRP1 NRSN2 NSD3 NSG2 NSL1 NT5C NT5C2 NT5DC3 NTRK2 NTRK3 NTSR2 NUCB2 NUCKS1 NUDT13 NUDT3 NUDT9 NUFIP1 NUP133 NUP160 NUP58 NUP85 NUPR1 NXF3 NXPE3 NXPH3 NXT2 OCEL1 ODC1 ODR4 OGDHL OGFOD2 OR10H3 OR12D2 OR12D3 ORC2 ORC6 OSR2 OSTM1 OXLD1 P2RX1 P4HA2 P4HTM PA2G4 PACC1 PACS1 PACSIN3 PAFAH1B1 PAFAH2 PAICS PAIP2B PAK4 PAK6 PALLD PALM PAM PAPSS1 PARD6A PARM1 PARP1 PARP12 PARP3 PARP4 PATZ1 PAX3 PBK PBX3 PCBD1 PCBP2 PCCB PCDHA9 PCDHB12 PCGF2 PCGF3 PCK2 PCM1 PCNX4 PCOLCE2 PCSK2 PCSK5 PCTP PCYOX1L PDCD11 PDCD5 PDE5A PDE6B PDE6D PDE7B PDE9A PDGFA PDHA1 PDHX PDIA2 PDLIM4 PDP1 PDPK1 PDPN PDYN PDZD2 PDZD7 PEA15 PEBP1 PECR PELI1 PEMT PEPD PEX11A PEX6 PFAS PFDN1 PGBD5 PGD PGGHG PGK1 PGM3 PGPEP1 PGRMC1 PHF24 PHGDH PHKG1 PHTF1 PI4K2A PI4KB PIAS1 PIAS4 PIBF1 PIGB PIGO PIK3C2A PIK3R3 PIK3R4 PIK3R5 PITPNA PITPNB PITPNM1 PITX1 PJA2 PKD2 PLA2G12A PLA2G4C PLA2G6 PLAGL1 PLAGL2 PLCH2 PLCL1 PLEKHA4 PLEKHA6 PLEKHO1 PLIN2 PLIN3 PLK1 PLOD1 PLPP3 PLS1 PLSCR1 PLSCR3 PLXND1 PMEPA1 PMPCA PMS1 PMVK PNPLA4 POLA1 POLG POLQ POLR2B POLR2C POLR2D POLR2E POLR2F POLR2G POLR3D POLR3E POLR3K POP5 POR PORCN POU2AF1 POU3F3 PPARD PPARG PPCS PPFIA2 PPIA PPIL2 PPOX PPP1CA PPP1R10 PPP1R12B PPP1R13B PPP1R15A PPP1R16B PPP1R17 PPP1R1A PPP1R37 PPP1R3C PPP1R9A PPP2R1A PPP2R3A PPP3CA PRAMEF10 PRC1 PRDM1 PRDM10 PRDM4 PRDM5 PRDX4 PREP PRF1 PRKAA2 PRKAG2 PRKCB PRKCI PRKCQ PRKD3 PRKG1 PRKN PRKRA PRMT2 PRMT2IP PROCR PROZ PRPF18 PRPF19 PRPF3 PRPF31 PRPF40A PRPS2 PRR13 PRR15L PRR36 PRRG2 PRSS16 PRSS21 PRSS23 PRUNE1 PRX PSEN1 PSMA3 PSMB3 PSMC4 PSMD10 PSMD9 PSME3 PSME3IP1 PSME4 PSMG2 PTAFR PTCH2 PTDSS2 PTER PTGER2 PTGES PTGIR PTGS1 PTGS2 PTK2B PTMA PTOV1 PTP4A1 PTP4A3 PTPN1 PTPN12 PTPN13 PTPN18 PTPN21 PTPRA PTPRB PTPRC PTPRG PTPRM PTPRT PUS7 PXMP2 PXMP4 QSOX1 R3HDM1 RAB11A RAB11FIP2 RAB13 RAB15 RAB17 RAB1A RAB1B RAB38 RAB3B RAB3D RAB3GAP1 RAB4A RAB5A RAB5IF RAB7A RAB9A RABIF RACGAP1 RAD17 RAD51 RAD51AP1 RADX RAE1 RAI14 RALA RALGAPA1 RALGPS1 RALGPS2 RALYL RANBP17 RANBP3 RANBP6 RAP1A RAP2A RAP2B RAP2C RAPGEF3 RAPGEF4 RAPSN RARB RARRES1 RASA1 RASGRP1 RASL10A RASSF1 RASSF7 RBBP4 RBBP6 RBKS RBM14 RBM19 RBM41 RBM6 RCBTB2 RCN1 RCN2 RCOR3 RDH5 RDX REEP5 REL RELB RENBP RER1 REXO2 RFC2 RFC4 RFPL2 RGS12 RGS14 RGS19 RHBDD3 RHBDL1 RHCE RHOA RHOG RHOQ RHOT2 RIC8B RIMS1 RIMS3 RING1 RIT1 RLIG1 RMDN3 RNASEH2A RNASEL RNASET2 RND1 RNF11 RNF139 RNF187 RNF19B RNF220 RNF25 RNF44 RNF5 RNFT1 RNFT2 RNPEP RNPS1 ROBO1 ROBO3 ROM1 RORA RPA4 RPAP2 RPGR RPL10 RPL12 RPL14 RPL17 RPL18 RPL23A RPL24 RPL30 RPL31 RPL35 RPL35A RPL36 RPL36AL RPL37A RPL41 RPL8 RPLP1 RPN1 RPN2 RPRM RPS13 RPS14 RPS23 RPS27 RPS27L RPS29 RPS3 RPS4X RPS6KA6 RPS7 RPS8 RPSA RPUSD2 RRAD RRAGC RRM2 RRN3 RRP15 RSBN1 RSF1 RSRC2 RSU1 RTCB RTN3 RUNX1T1 RUNX2 RXRG RXYLT1 RYR2 S100A3 S100A8 S1PR5 SAC3D1 SACK1E SACS SAFB2 SALL2 SAP130 SAP18 SARDH SATB1 SAYSD1 SBNO1 SCAF4 SCAMP2 SCAMP3 SCAPER SCLY SCN3A SCNN1D SCP2 SCUBE2 SDC2 SDF2L1 SDHB SDHD SDR39U1 SEC14L5 SEC23A SEC24A SEC61G SEC63 SEH1L SELENOP SELPLG SEMA3F SEMA4A SEMA6B SENP3 SERINC1 SERINC3 SERPINB1 SERPINB13 SERPINB6 SERPINE1 SERPING1 SET SETBP1 SETD6 SEZ6L SF3A1 SF3B1 SF3B2 SF3B3 SFMBT1 SFN SFRP4 SFXN1 SFXN3 SGCB SGCE SGK2 SGPL1 SGTA SH2B1 SH3BP4 SH3GL1 SH3GLB1 SH3TC2 SH3YL1 SHB SHC1 SHLD2 SHOC2 SHTN1 SIGMAR1 SIN3B SIPA1L1 SIRT1 SIRT2 SIRT3 SIVA1 SKAP2 SKIC2 SKIC8 SKP1 SLAMF8 SLC12A2 SLC14A1 SLC15A3 SLC16A4 SLC1A3 SLC1A4 SLC1A5 SLC20A1 SLC25A12 SLC25A13 SLC25A15 SLC25A24 SLC27A3 SLC27A6 SLC2A10 SLC2A11 SLC2A4RG SLC2A6 SLC30A5 SLC30A9 SLC31A1 SLC31A2 SLC35B1 SLC35E2B SLC35F2 SLC35F6 SLC36A1 SLC37A4 SLC39A1 SLC39A6 SLC48A1 SLC4A1AP SLC4A2 SLC4A3 SLC4A8 SLC66A2 SLC67A1 SLC67A2 SLC6A12 SLC6A9 SLC7A10 SLC7A4 SLC8A1 SLC8A2 SLC9A2 SLC9A6 SLC9A8 SLC9D1 SLIRP SLPI SMAD2 SMARCA4 SMARCC2 SMARCD2 SMC2 SMC3 SMC4 SMC6 SMG7 SMNDC1 SMOX SMPD1 SMPDL3B SNAP25 SNAP29 SNAPC2 SNCB SNRNP40 SNRPA1 SNRPB2 SNRPD1 SNRPF SNU13 SNX11 SNX16 SNX17 SNX19 SNX27 SOCS1 SOCS2 SOCS7 SORCS3 SORD SORT1 SOWAHC SOX12 SOX21 SP100 SP4 SPAG9 SPATA20 SPATS2L SPCS1 SPG11 SPHK2 SPOCK3 SPON1 SPP1 SPRED2 SPRYD7 SPSB1 SPSB3 SPTBN5 SPTLC2 SPTSSA SQSTM1 SRC SRF SRM SRPRB SRRD SRRM2 SRSF3 SRSF6 SRSF7 SSBP1 SSBP2 SSR2 SSR3 SSR4 SSRP1 ST13 ST3GAL2 ST8SIA3 STARD5 STAT2 STAT5B STEAP1B STEAP4 STEEP1 STIMATE STK10 STK17A STK25 STK3 STK38L STMN1 STMN3 STOML1 STRN4 STX10 STX11 STX12 STX1A STX6 STXBP1 STXBP2 STYK1 STYXL1 SUCLG2 SUCO SUGP1 SUGP2 SULT1A2 SULT2B1 SULT4A1 SUOX SUPT16H SUPT4H1 SUPT7L SV2A SYDE1 SYF2 SYK SYN1 SYNCRIP SYNGR3 SYNJ2 SYNJ2BP SYNRG SYPL1 SYT13 TACO1 TACSTD2 TAF10 TAF12 TAF1C TAF5 TAF6L TAF7 TALDO1 TAOK3 TAS2R16 TASL TASOR2 TATDN2 TBC1D10B TBC1D13 TBC1D17 TBC1D30 TBC1D4 TBC1D5 TBC1D9B TBCB TBCC TBK1 TBP TBPL1 TBX1 TBXA2R TCEAL2 TCF3 TCL1A TCN1 TCOF1 TDP1 TECR TEF TENT5A TERF2IP TERT TES TEX264 TF TFAP4 TFB2M TFF3 TFG TGFB2 TGFB3 TGFBR1 TGFBR2 TGOLN2 THBD THBS2 THOC2 THOP1 THUMPD2 THY1 TIAL1 TIMM17A TIMM17B TIMM23 TIMM50 TIMP4 TIPIN TKFC TLCD3A TLE4 TLN2 TLR1 TLR5 TLR7 TLR8 TM4SF1 TM4SF5 TM9SF3 TMBIM1 TMCC1 TMCC2 TMCO1 TMEFF1 TMEM100 TMEM11 TMEM123 TMEM151B TMEM160 TMEM161A TMEM185B TMEM222 TMEM231 TMEM242 TMEM40 TMEM63A TMEM70 TMEM80 TMEM9B TMLHE TMPO TMX1 TMX4 TNF TNFAIP3 TNFRSF10B TNFRSF10D TNFRSF11B TNFRSF12A TNFRSF14 TNFSF13 TNFSF15 TNFSF8 TNN TNNI2 TNS1 TNXB TOB1 TOE1 TOLLIP TOM1L2 TOMM22 TOMM40 TOP2B TOR1B TOR3A TP53AIP1 TP53I11 TP73 TPM1 TPP2 TPR TPX2 TRAF3 TRAF4 TRAM2 TRANK1 TRAPPC13 TRAPPC2 TRIAP1 TRIB1 TRIB2 TRIM13 TRIM24 TRIM26 TRIM28 TRIM32 TRIM33 TRIM36 TRIM45 TRIM46 TRIM52 TRIP12 TRMT1L TRMT61A TRO TROAP TRPC6 TRPM3 TRPS1 TRPV2 TSC1 TSC22D3 TSFM TSGA10 TSKU TSNAXIP1 TSPAN13 TSPAN14 TSPAN15 TSPAN32 TSPAN4 TSPAN6 TSPOAP1 TSR1 TSR3 TTC12 TTLL1 TTLL4 TTN TTPAL TTYH1 TUBB3 TUBD1 TUFT1 TULP3 TUT7 TXNIP TXNL4A TXNL4B TXNRD3 U2AF2 UAP1 UBA2 UBA3 UBA5 UBA7 UBAP1 UBAP2 UBE2A UBE2C UBE2E1 UBE2G1 UBE2I UBE2J1 UBE2N UBE2Q1 UBE2S UBE2V2 UBE4B UBFD1 UBP1 UBQLN2 UBR2 UBXN1 UCKL1 UFL1 UGGT2 ULBP2 ULK2 UNC119B UNC13A UNC13B UNC45A UNC93B1 UPF2 UPF3B UPK1A UQCRFS1 URM1 UROD USB1 USP1 USP27X USP3 USP48 USP6NL USP8 UVRAG VAMP5 VAPA VAPB VASH1 VCL VEGFB VGF VNN1 VOPP1 VPS13B VPS13C VPS37B VPS41 VPS4B VPS51 VPS53 VPS9D1 VRK1 VRK2 VSNL1 WASHC5 WBP4 WDR1 WDR12 WDR41 WDR46 WDR47 WDR6 WDR7 WDR73 WDR77 WDTC1 WFDC1 WFS1 WIF1 WIPF2 WIPI2 WNK1 WNT11 WNT6 WSB2 WWC3 XAF1 XBP1 XKR8 XPO4 XPO7 XRCC4 XRCC5 XRCC6 YEATS4 YIPF3 YIPF5 YJU2B YKT6 YOD1 YPEL5 YTHDF1 YTHDF2 ZBED2 ZBTB3 ZBTB35 ZBTB38 ZBTB48 ZBTB7A ZC2HC1A ZC3H15 ZCCHC2 ZCCHC24 ZDHHC14 ZER1 ZFAND1 ZFP36 ZFP69B ZFR2 ZIC1 ZKSCAN3 ZMAT3 ZMYM2 ZMYM5 ZMYND11 ZNF10 ZNF12 ZNF133 ZNF135 ZNF136 ZNF154 ZNF180 ZNF184 ZNF207 ZNF225 ZNF234 ZNF236 ZNF239 ZNF248 ZNF250 ZNF254 ZNF263 ZNF264 ZNF280D ZNF318 ZNF32 ZNF324 ZNF350 ZNF354A ZNF385D ZNF394 ZNF408 ZNF442 ZNF512B ZNF557 ZNF592 ZNF609 ZNF623 ZNF667 ZNF7 ZNF706 ZNF710 ZNF711 ZNF74 ZNF750 ZNF76 ZNF764 ZNF770 ZNF79 ZNF804A ZNF83 ZNHIT3 ZNHIT6 ZPR1 ZSCAN5A ZSCAN9 ZSWIM1 ZWILCH ZWINT ZYX
